Gene lists read by software from the paper's tables and supplementary files (Rummagene). Names were converted to human gene symbols, whatever the organism studied; row order is not kept.

Genes (208): ACP5 ACTL9 ADAMTS10 ADGRE3 ADGRL1 ANGPTL4 ANGPTL6 ANGPTL8 AP1M2 ARHGEF18 ASF1B ATG4D BEST2 BRME1 C19orf38 C19orf53 CACNA1A CALR CAMSAP3 CARM1 CC2D1A CCDC159 CCL25 CD209 CD320 CDC37 CDKN2D CERS4 CLEC17A CLEC4G CLEC4M CNN1 COL5A3 CTXN1 DAND5 DCAF15 DDX39A DHPS DNAJB1 DNASE2 DNM2 DNMT1 DOCK6 ECSIT EIF3G ELAVL1 ELAVL3 ELOF1 EPOR EVI5L FARSA FBN3 FBXL12 FBXW9 FCER2 FDX2 GADD45GIP1 GCDH GET3 GIPC1 HNRNPM HOOK2 ICAM1 ICAM3 ICAM4 ICAM5 IER2 IL27RA ILF3 INSR JUNB KANK2 KANK3 KEAP1 KLF1 KRI1 LDLR LRRC8E LYL1 MAN2B1 MAP2K7 MAST1 MBD3L1 MCEMP1 MCOLN1 MRI1 MRPL4 MUC16 MYO1F NACC1 NANOS3 NDUFA7 NDUFB7 NFIX ODAD3 OLFM2 OR1M1 OR2Z1 OR7D2 OR7D4 OR7E24 OR7G1 OR7G2 OR7G3 P2RY11 PALM3 PCP2 PDE4A PET100 PEX11G PIN1 PKN1 PLPPR2 PNPLA6 PODNL1 PPAN PPAN-P2RY11 PRAM1 PRDX2 PRKACA PRKCSH PTGER1 QTRT1 RAB11B RAB3D RAD23A RAVER1 RDH8 RETN RFX1 RGL3 RLN3 RNASEH2A RPS28 RTBDN S1PR2 S1PR5 SAMD1 SAXO5 SHFL SLC44A2 SMARCA4 SNAPC2 SPC24 STX10 STXBP2 SWSAP1 SYCE2 TECR TIMM29 TIMM44 TMED1 TMEM205 TNPO2 TRAPPC5 TRIR TRMT1 TSPAN16 TYK2 UBL5 WDR83 WDR83OS XAB2 YIPF2 YJU2B ZGLP1 ZNF121 ZNF136 ZNF177 ZNF20 ZNF266 ZNF317 ZNF358 ZNF414 ZNF426 ZNF433 ZNF439 ZNF44 ZNF440 ZNF441 ZNF442 ZNF443 ZNF490 ZNF491 ZNF557 ZNF558 ZNF559 ZNF559-ZNF177 ZNF560 ZNF561 ZNF562 ZNF563 ZNF564 ZNF625 ZNF627 ZNF653 ZNF69 ZNF699 ZNF700 ZNF709 ZNF763 ZNF791 ZNF799 ZNF823 ZNF844 ZNF846 ZNF878 ZSWIM4
Column: 41467_2017_992_MOESM9_ESM.xlsx-Supplementary_Data_8-Unnamed_21
Caption: also investigated. A Circos plot summarizing the recurrence of CNVs, identified by the saasCNV algorithm1**6**  Supplementary Data 6

Genes (89): ABHD11 ASL AUTS2 BAZ1B BCL7B BUD23 CALN1 CASTOR2 CCL24 CCL26 CCT6A CHCHD2 CLDN3 CLDN4 CLIP2 CRCP DNAJC30 DTX2 EIF4H ELN ERV3-1 FKBP6 FZD9 GALNT17 GTF2I GTF2IRD1 GTF2IRD2 GTF2IRD2B GUSB HIP1 HSPB1 KCTD7 LANCL2 LAT2 LIMK1 MDH2 METTL27 MLXIPL MRPS17 NCF1 NIPSNAP2 NSUN5 PHKG1 POM121 POM121C POMZP3 POR PSPH RABGEF1 RCC1L RFC2 RHBDD2 SBDS SPDYE5 SPDYE8 SRRM3 SSC4D STX1A STYXL1 SUMF2 TBL2 TMEM120A TMEM248 TMEM270 TPST1 TRIM50 TRIM73 TRIM74 TYW1 TYW1B UPK3B VKORC1L1 VOPP1 VPS37D YWHAG ZNF107 ZNF117 ZNF138 ZNF273 ZNF479 ZNF679 ZNF680 ZNF713 ZNF716 ZNF727 ZNF735 ZNF736 ZNF92 ZP3
Column: 41467_2017_992_MOESM9_ESM.xlsx-Supplementary_Data_8-Unnamed_22
Caption: also investigated. A Circos plot summarizing the recurrence of CNVs, identified by the saasCNV algorithm1**6**  Supplementary Data 6

Genes (95): AARSD1 ACLY ADAM11 AOC2 AOC3 ARL4D ASB16 ATP6V0A1 ATXN7L3 BECN1 BRCA1 CAVIN1 CCDC43 CCR10 CD300LG CFAP97D1 CNP CNTD1 CNTNAP1 COA3 COASY DBF4B DHX58 DHX8 DNAJC7 DUSP3 EFTUD2 EIF1 ETV4 EZH1 FAM171A2 FKBP10 FZD2 G6PC1 G6PC3 GAST GHDC GJC1 GPATCH8 GRN HAP1 HCRT HDAC5 HIGD1B HROB HSD17B1 HSPB9 IFI35 ITGA2B JUP KAT2A KCNH4 KLHL10 KLHL11 LSM12 MEIOC MEOX1 MLX MPP2 MPP3 NAGLU NAGS NBR1 NKIRAS2 NT5C3B ODAD4 P3H4 PLEKHH3 PPY PSMC3IP PSME3 PYY RAB5C RAMP2 RETREG3 RND2 RPL27 RUNDC1 RUNDC3A SLC25A39 SLC4A1 SOST STAT3 STAT5A STAT5B TMEM101 TMEM106A TMUB2 TUBG1 TUBG2 UBTF VAT1 VPS25 WNK4 ZNF385C
Column: 41467_2017_992_MOESM9_ESM.xlsx-Supplementary_Data_8-Unnamed_23
Caption: also investigated. A Circos plot summarizing the recurrence of CNVs, identified by the saasCNV algorithm1**6**  Supplementary Data 6

Genes (1465): AADACL3 AADACL4 ABCB10 ACAP3 ACBD3 ACBD6 ACOT11 ACOT7 ACP6 ACTL8 ACTRT2 ADAM15 ADAM30 ADAMTS4 ADAMTSL4 ADCY10 ADGRL2 ADGRL4 ADIPOR1 ADPRS AGBL4 AGMAT AGO1 AGO3 AGO4 AGRN AGTRAP AHCTF1 AHCYL1 AHDC1 AIDA AIM2 AIRIM AJAP1 AK5 AKIRIN1 AKNAD1 AKR1A1 AKR7A2 AKR7A3 AKR7L AKT3 ALDH4A1 ALG14 ALG6 AMIGO1 ANGEL2 ANGPTL1 ANGPTL3 ANGPTL7 ANKRD13C ANKRD34A ANKRD35 ANKRD45 ANKRD65 ANP32E ANXA9 AP4B1 APH1A APOBEC4 AQP10 ARHGAP29 ARHGAP30 ARHGEF10L ARHGEF11 ARHGEF16 ARHGEF19 ARHGEF2 ARID1A ARID4B ARL8A ARMH1 ARPC5 ARTN ARV1 ASAP3 ASB17 ASH1L ASPM ATAD3A ATAD3B ATAD3C ATF6 ATG4C ATP13A2 ATP5IF1 ATP6V1G3 ATP8B2 ATPAF1 ATXN7L2 AUNIP AURKAIP1 AXDND1 B3GALNT2 B3GALT2 B3GALT6 B4GALT2 B4GALT3 BARHL2 BATF3 BCAN BCAR3 BCAS2 BCL10 BCL2L15 BEND5 BEST4 BLZF1 BMP8A BNIPL BOLA1 BPNT1 BRINP2 BRINP3 BRK1 BROX BSDC1 BSND BTBD19 BTBD8 BTF3L4 BTG2 C1QTNF12 C1orf105 C1orf115 C1orf116 C1orf122 C1orf141 C1orf146 C1orf159 C1orf162 C1orf174 C1orf185 C1orf198 C1orf21 C1orf210 C1orf216 C1orf226 C1orf35 C1orf50 C1orf52 C1orf53 C1orf54 C1orf56 C1orf74 C1orf87 C1orf94 C2CD4D CA14 CACHD1 CACYBP CADM3 CALML6 CAMK1G CAMK2N1 CAMSAP2 CAMTA1 CAP1 CAPN8 CAPN9 CASZ1 CATSPER4 CATSPERE CC2D1B CCDC163 CCDC17 CCDC18 CCDC181 CCDC185 CCDC190 CCDC24 CCDC27 CCDC28B CCDC30 CCNL2 CCSAP CCT3 CD101 CD160 CD164L2 CD244 CD84 CDC14A CDC42BPA CDC42SE1 CDC7 CDC73 CDCA8 CDCP2 CDK11A CELA2A CELA2B CELA3A CELA3B CELF3 CENPL CENPS-CORT CEP104 CEP170 CEP350 CEP85 CEPT1 CERS2 CFAP107 CFAP126 CFAP141 CFAP144 CFAP276 CFAP45 CFAP57 CFAP74 CFHR3 CFHR4 CFHR5 CGN CHD1L CHD5 CHIA CHTOP CIART CIMAP2 CIMAP3 CIROZ CITED4 CLCA2 CLCA4 CLCC1 CLDN19 CLIC4 CLSPN CLSTN1 CMPK1 CNIH3 CNIH4 CNKSR1 CNST CNTN2 COA6 COA7 COG2 COL24A1 COLGALT2 COP1 COQ8A COX20 CPLANE2 CPTP CRB1 CRCT1 CREB3L4 CREG1 CRELD1 CRNN CROCC CRTC2 CRYBG2 CSDE1 CSMD2 CTNNBIP1 CTRC CTTNBP2NL CYB561D1 CYB5R1 CYB5R5 CYP4A22 CYP4X1 CYP4Z1 CZIB DAP3 DARS2 DCAF6 DCAF8 DCDC2B DCLRE1B DCST1 DCST2 DDAH1 DDI2 DDX20 DDX59 DEDD DEGS1 DENND1B DENND2C DENND2D DENND4B DEPDC1 DESI2 DHDDS DHRS3 DIPK1A DIRAS3 DISC1 DISP1 DISP3 DLGAP3 DMAP1 DMBX1 DMRTA2 DMRTB1 DNAH14 DNAI3 DNAI4 DNAJB4 DNAJC11 DNAJC16 DNAJC6 DNAJC8 DNALI1 DNASE2B DNM3 DNTTIP2 DOCK7 DPH5 DPM3 DRAM2 DRAXIN DRC8 DSTYK DTL DUSP10 DUSP12 DUSP23 DYNLT4 DYNLT5 DYRK3 EBNA1BP2 ECHDC2 EDARADD EDEM3 EEIG2 EFCAB14 EFCAB7 EFHD2 EGLN1 EIF2B3 EIF3I EIF4G3 ELAPOR1 ELOA ELOVL1 EMC1 EMC3 ENAH ENTREP3 EPHA10 EPHX4 EPS8L3 ERI3 ERICH3 ERMAP ERO1B ERRFI1 ESPN ETNK2 ETV3L EVA1B EVI5 EXO1 EXO5 EXOC8 F11R FAAP20 FAF1 FAM110D FAM131C FAM151A FAM163A FAM167B FAM177B FAM20B FAM43B FAM76A FAM78B FAM89A FANCD2 FANCD2OS FBLIM1 FBXO2 FBXO28 FBXO42 FBXO44 FBXO6 FCAMR FCGR2C FCMR FCN3 FCRL1 FCRL2 FCRL3 FCRL4 FCRL5 FCRL6 FCRLA FCRLB FGGY FHAD1 FIRRM FLAD1 FLG2 FLVCR1 FMN2 FNBP1L FNDC10 FNDC5 FNDC7 FOXD3 FOXJ3 FPGT FPGT-TNNI3K FRRS1 FSAF1 FUBP1 FYB2 G0S2 GABPB2 GARIN4 GATAD2B GBP4 GBP5 GBP6 GBP7 GCSAML GDAP2 GGPS1 GIPC2 GJA9 GJB4 GJC2 GLIS1 GLMN GLMP GLRX2 GMEB1 GNG12 GNL2 GNPAT GOLPH3L GOLT1A GON4L GORAB GPA33 GPATCH2 GPATCH3 GPATCH4 GPBP1L1 GPHRA GPHRB GPN2 GPR137B GPR153 GPR157 GPR161 GPR37L1 GPR52 GPR61 GPR88 GPSM2 GREM2 GRHL3 H2AC18 H2AC19 H2AC20 H2AC21 H2AC25 H2BC18 H2BC21 H2BC26 H3-4 H3C13 H3C14 H3C15 H4C14 H4C15 H6PD HAO2 HAPLN2 HAX1 HCN3 HEATR1 HECTD3 HENMT1 HES2 HES3 HES4 HES5 HEYL HFM1 HHAT HHIPL2 HIPK1 HIVEP3 HJV HMCN1 HMGB4 HNRNPCL1 HNRNPR HNRNPU HOOK1 HORMAD1 HP1BP3 HPCAL4 HPDL HRNR HS2ST1 HSD17B7 HSPB7 HYI IARS2 IBA57 ICMT IER5 IFFO2 IFI44 IFI44L IFNLR1 IFT25 IGFN1 IGSF21 IGSF8 IGSF9 IKBKE IL17RC IL17RE IL19 IL20 IL22RA1 IL23R IL24 ILDR2 INAVA INKA2 INSL5 INTS11 INTS3 INTS7 IPO13 IPO9 IQCC IQGAP3 IRAK2 IRF2BP2 ISG15 ISG20L2 ITGA10 ITGB3BP ITLN1 ITLN2 IVNS1ABP JMJD4 JTB KANK4 KAZN KCNAB2 KCNQ4 KCNT2 KCTD3 KDF1 KDM1A KDM4A KDM5B KHDC4 KHDRBS1 KIAA0040 KIAA0319L KIAA1614 KIAA2013 KIF14 KIF17 KIF1B KIF21B KIF26B KIF2C KIFAP3 KIRREL1 KLF17 KLHDC7A KLHDC8A KLHDC9 KLHL12 KLHL17 KLHL20 KLHL21 KMO KNCN KPLCE KPNA6 KPRP KRTCAP2 KTI12 KYAT3 L1TD1 LAMTOR2 LAMTOR5 LAPTM5 LAX1 LCE1A LCE1B LCE1C LCE1D LCE1E LCE1F LCE2A LCE2B LCE2C LCE2D LCE3A LCE3B LCE3C LCE3D LCE3E LCE4A LCE5A LCE6A LDLRAD1 LDLRAD2 LDLRAP1 LEFTY1 LEFTY2 LELP1 LEMD1 LENEP LEPROT LGR6 LHX4 LHX8 LHX9 LIN28A LIN9 LINGO4 LIX1L LMO4 LMOD1 LPAR3 LPGAT1 LRIF1 LRIG2 LRP8 LRRC38 LRRC39 LRRC40 LRRC41 LRRC42 LRRC47 LRRC52 LRRC7 LRRC71 LRRC8B LRRC8C LRRC8D LRRIQ3 LRRN2 LSM10 LTAP1 LURAP1 LUZP1 LYPLA2 LYPLAL1 LYSMD1 LZIC MAB21L3 MACF1 MACO1 MAD2L2 MAEL MAGI3 MAN1A2 MAN1C1 MANEAL MAP10 MAP1LC3C MAP3K6 MAP7D1 MAPKAPK2 MARCKSL1 MASP2 MAST2 MCOLN2 MCOLN3 MEAF6 MECR MED18 MED8 METTL13 METTL18 METTL25B MEX3A MFN2 MFSD2A MIA3 MIB2 MICOS10 MICOS10-NBL1 MIER1 MIGA1 MIIP MINDY1 MIXL1 MKNK1 MLLT11 MMACHC MMEL1 MMP23B MNMIP1 MOB3C MORN1 MPC2 MPZL1 MROH7 MROH9 MRPL20 MRPL24 MRPL37 MRPL55 MRPL9 MRPS14 MRPS15 MRPS21 MRTO4 MSTO1 MTF2 MTFR1L MTMR11 MUL1 MXRA8 MYBPHL MYCBP MYOM3 MYSM1 NADK NAV1 NAXE NBPF1 NBPF10 NBPF11 NBPF14 NBPF15 NBPF3 NBPF4 NBPF6 NBPF9 NCDN NCMAP NCSTN NDC1 NECAP2 NECTIN4 NEGR1 NEK7 NENF NES NEXN NFASC NHSL3 NIBAN1 NIPAL3 NKAIN1 NLRP3 NME7 NMNAT1 NMNAT2 NOC2L NOL9 NOS1AP NPHP4 NPHS2 NPL NR0B2 NR1I3 NSL1 NSUN4 NT5C1A NTMT2 NTNG1 NTPCR NUAK2 NUCKS1 NUDC NUDT17 NUF2 NUP133 NUP210L OAZ3 OBSCN ODF2L ODR4 OLFM3 OLFML2B OLFML3 OMA1 OPN3 OPTC OR10J1 OR10J5 OR10K1 OR10K2 OR10R2 OR10T2 OR10X1 OR10Z1 OR11L1 OR13G1 OR14A16 OR14C36 OR14I1 OR1C1 OR2AK2 OR2B11 OR2C3 OR2G2 OR2G3 OR2G6 OR2L13 OR2L2 OR2L3 OR2L8 OR2M2 OR2M3 OR2M4 OR2M5 OR2M7 OR2T1 OR2T10 OR2T11 OR2T12 OR2T2 OR2T27 OR2T29 OR2T3 OR2T33 OR2T34 OR2T35 OR2T4 OR2T5 OR2T6 OR2T8 OR2W3 OR4F16 OR4F29 OR4F3 OR4F5 OR6F1 OR6K2 OR6K3 OR6K6 OR6N1 OR6N2 OR6P1 OR6Y1 OSBPL9 OSCP1 OTUD3 OTUD7B OXCT2 P3H1 PABPC4 PACC1 PADI1 PADI2 PADI3 PADI4 PADI6 PALMD PANK4 PAPPA2 PAQR6 PAQR7 PARK7 PARS2 PATJ PBXIP1 PCNX2 PCP4L1 PCSK9 PDE4DIP PDIK1L PDPN PDZK1IP1 PEA15 PEAR1 PEF1 PER3 PERM1 PEX11B PGBD2 PGBD5 PGLYRP3 PGLYRP4 PHACTR4 PHF13 PHGDH PHLDA3 PHTF1 PIAS3 PIGK PIGM PIGV PIK3R3 PINK1 PIP5K1A PITHD1 PLA2G2C PLA2G2D PLA2G2E PLA2G2F PLCH2 PLD5 PLEKHA6 PLEKHG5 PLEKHM2 PLEKHN1 PLEKHO1 PLPP3 PLPPR4 PLPPR5 PM20D1 PMF1 PMF1-BGLAP PMVK PNRC2 PODN POGK POGZ POLR3C POLR3GL POMGNT1 POU5F1B PPCS PPFIA4 PPIAL4A PPIAL4C PPIAL4D PPIAL4E PPIAL4F PPIAL4G PPIE PPIH PPM1J PPP1R15B PRAMEF1 PRAMEF10 PRAMEF11 PRAMEF12 PRAMEF13 PRAMEF14 PRAMEF15 PRAMEF17 PRAMEF18 PRAMEF19 PRAMEF2 PRAMEF20 PRAMEF22 PRAMEF4 PRAMEF5 PRAMEF6 PRAMEF7 PRAMEF8 PRAMEF9 PRDM16 PRDM2 PRDX6 PRG4 PRMT6 PROK1 PRPF3 PRPF38A PRPF38B PRR9 PRRC2C PRRT3 PRSS38 PRUNE1 PRXL2B PSRC1 PTBP2 PTCH2 PTP4A2 PTPN22 PTPRU PUM1 PUSL1 PYCR2 PYGO2 PYHIN1 RAB25 RAB29 RAB3GAP2 RAB42 RABGAP1L RAD54L RALGPS2 RASAL2 RASSF5 RAVER2 RBM15 RBM34 RBM8A RBMXL1 RBP7 RC3H1 RCAN3 RCC2 RCOR3 RCSD1 RD3 REG4 RER1 RGL1 RGS18 RGS21 RGS5 RGS8 RGSL1 RHBDL2 RHBG RHEX RHOU RIIAD1 RIMKLA RIMS3 RNF11 RNF115 RNF186 RNF187 RNF19B RNF207 RNF220 RNF223 RNPC3 RO60 RPAP2 RPF1 RPRD2 RPS6KC1 RPTN RRAGC RRP15 RSBN1 RSPO1 RSRP1 RTCA RUMY1 RUMY2 RUMY4 RUSC1 RWDD3 RXFP4 S100A14 S100A16 S100A7A S100PBP SAMD11 SAMD13 SASS6 SCAMP3 SCCPDH SCMH1 SCNM1 SCYL3 SDC3 SDCCAG8 SDE2 SDF4 SEC16B SEC22B SELENBP1 SELENON SEMA4A SEMA6C SERBP1 SERINC2 SERTAD4 SESN2 SETDB1 SF3A3 SF3B4 SFT2D2 SGIP1 SH2D1B SH2D2A SH2D5 SH3BGRL3 SH3BP5L SH3GLB1 SHCBP1L SHE SHISA4 SHISAL2A SIKE1 SIPA1L2 SLAMF6 SLAMF7 SLAMF8 SLAMF9 SLC16A4 SLC19A2 SLC22A15 SLC25A24 SLC25A33 SLC25A34 SLC25A44 SLC26A9 SLC27A3 SLC2A7 SLC30A1 SLC30A10 SLC30A2 SLC30A7 SLC35A3 SLC35D1 SLC35E2B SLC35F3 SLC39A1 SLC41A1 SLC44A3 SLC44A5 SLC45A1 SLC45A3 SLC50A1 SLC5A9 SLC60A1 SLC66A1 SLC6A17 SLC71A1 SLC9C2 SLFNL1 SMAP2 SMG5 SMG7 SMIM12 SMPDL3B SMYD2 SMYD3 SNAP47 SNAPIN SNIP1 SNRNP40 SNX27 SNX7 SOX13 SPAG17 SPATA17 SPATA21 SPATA45 SPATA46 SPATA6 SPEN SPMIP3 SPOCD1 SPRR2A SPRR2B SPRR2D SPRR2E SPRR2F SPRR2G SPRR3 SPRR4 SPRTN SPSB1 SPTA1 SRARP SRGAP2 SRGAP2B SRM SRP9 SRRM1 SRSF10 SRSF11 SSBP3 SSR2 SSU72 SSX2IP ST6GALNAC3 ST6GALNAC5 ST7L STK40 STPG1 STRIP1 STUM STX12 STX6 STXBP3 SUCO SUSD4 SV2A SVBP SWT1 SYCP1 SYDE2 SYF2 SYNC SYPL2 SYT11 SYT14 SYT2 SYT6 SYTL1 SZRD1 SZT2 TADA1 TAF12 TAF13 TAF1A TAF5L TAFA3 TAGLN2 TAL1 TARBP1 TARDBP TARS2 TAS1R1 TAS1R2 TAS1R3 TATDN2 TATDN3 TBCE TBX15 TBX19 TCEA3 TCEANC2 TCHH TCHHL1 TDRD10 TDRD5 TDRKH TEDDM1 TEKT2 TENT5B TENT5C TESK2 TEX35 TEX38 TFAP2E TFB2M TGFB2 TGFBR3 THAP3 THBS3 THEM4 THEM5 THEMIS2 THRAP3 TIE1 TIMM17A TINAGL1 TIPE2 TIPRL TLCD4 TLCD4-RWDD3 TLR5 TM2D1 TMCC2 TMCO1 TMCO2 TMCO4 TMED5 TMEM125 TMEM167B TMEM183A TMEM200B TMEM201 TMEM222 TMEM234 TMEM240 TMEM278 TMEM35B TMEM39B TMEM50A TMEM51 TMEM52 TMEM53 TMEM54 TMEM59 TMEM61 TMEM63A TMEM69 TMEM79 TMEM81 TMEM82 TMEM9 TMOD4 TNFAIP8L2-SCNM1 TNFRSF14 TNFRSF18 TNFRSF1B TNFRSF25 TNFRSF4 TNFSF18 TNFSF4 TNN TNNI1 TNNI3K TNNT2 TNR TOE1 TOMM20 TOMM40L TOR1AIP1 TOR1AIP2 TOR3A TP53BP2 TP73 TPM3 TPR TPRG1L TRAF3IP3 TRAF5 TRAPPC3 TRIM11 TRIM17 TRIM33 TRIM45 TRIM46 TRIM58 TRIM62 TRIM63 TRIM67 TRIT1 TRMT13 TRMT1L TRNAU1AP TRNP1 TSACC TSEN15 TSHB TSLIG1 TSNAX TSPAN1 TSPAN2 TSSK3 TSTD1 TTC13 TTC22 TTC24 TTC34 TTC39A TTC4 TTF2 TTLL10 TTLL7 TUFT1 TUT4 TXLNA TXNDC12 TXNIP TYW3 UBAP2L UBE2J2 UBE2Q1 UBE2T UBE2U UBE4B UBIAD1 UBL4B UBQLN4 UBR4 UBXN10 UBXN11 UCHL5 UCK2 UFC1 UHMK1 UQCRH UQCRHL URB2 UROD USF1 USH2A USP1 USP21 USP24 USP33 USP48 UTP11 UTP25 UTS2 VAMP3 VAMP4 VANGL1 VANGL2 VASH2 VAV3 VCAM1 VHL VHLL VN1R5 VPS13D VPS45 VPS72 VSIG8 VTCN1 VWA1 VWA5B1 WARS2 WASF2 WDR26 WDR3 WDR47 WDR64 WDR77 WDTC1 WLS WNT2B WNT3A WNT4 WNT9A WRAP73 XCL2 XKR8 XPR1 YARS1 YIPF1 YOD1 YRDC YTHDF2 YY1AP1 ZBED6 ZBTB17 ZBTB18 ZBTB37 ZBTB40 ZBTB41 ZBTB7B ZBTB8A ZBTB8B ZC3H11A ZC3H12A ZCCHC17 ZDHHC18 ZFP69 ZFP69B ZFYVE9 ZMPSTE24 ZMYM1 ZMYM4 ZMYM6 ZMYND12 ZNF124 ZNF281 ZNF326 ZNF362 ZNF436 ZNF496 ZNF593 ZNF644 ZNF648 ZNF669 ZNF670 ZNF672 ZNF678 ZNF683 ZNF684 ZNF687 ZNF691 ZNF692 ZNF695 ZNF697 ZNHIT6 ZP4 ZRANB2 ZSCAN20 ZSWIM5 ZYG11A ZYG11B ZZZ3
Column: 41467_2017_992_MOESM9_ESM.xlsx-Supplementary_Data_8-Unnamed_24
Caption: also investigated. A Circos plot summarizing the recurrence of CNVs, identified by the saasCNV algorithm1**6**  Supplementary Data 6

Genes (109): A4GALT ACO2 ADSL ANKRD54 APOBEC3A APOBEC3B APOBEC3C APOBEC3D APOBEC3F APOBEC3G APOBEC3H ARFGAP3 ATF4 ATP5MGL BAIAP2L2 BIK C22orf23 CACNA1I CARD10 CBX6 CBX7 CBY1 CCDC134 CDC42EP1 CENPM CHADL CSDC2 CSNK1E CYB5R3 CYP2D6 CYP2D7 DDX17 DESI1 DMC1 DNAJB7 DNAL4 EIF3L ENTHD1 EP300 GALR3 GCAT GGA1 GRAP2 GTPBP1 H1-0 JOSD1 KCNJ4 KDELR3 L3MBTL2 LGALS1 LGALS2 MAFF MCAT MCHR1 MEI1 MGAT3 MICALL1 MIEF1 MRTFA NAGA NDUFA6 NFAM1 NOL12 NPTXR PACSIN2 PDGFB PDXP PHETA2 PHF5A PICK1 PLA2G6 PMM1 POLDIP3 POLR2F POLR3H RANGAP1 RBX1 RPL3 RPS19BP1 RRP7A SACK1F SERHL2 SGSM3 SH3BP1 SHISA8 SLC16A8 SLC25A17 SMDT1 SMIM45 SNU13 SOX10 SREBF2 ST13 SUN2 SYNGR1 TAB1 TCF20 TEF TMEM184B TNFRSF13C TNRC6B TOB2 TOMM22 TRIOBP TTLL1 WBP2NL XPNPEP3 XRCC6 ZC3H7B
Column: 41467_2017_992_MOESM9_ESM.xlsx-Supplementary_Data_8-Unnamed_25
Caption: also investigated. A Circos plot summarizing the recurrence of CNVs, identified by the saasCNV algorithm1**6**  Supplementary Data 6

Genes (6): ETHE1 LYPD3 PHLDB3 TEX101 XRCC1 ZNF575
Column: 41467_2017_992_MOESM9_ESM.xlsx-Supplementary_Data_8-Unnamed_26
Caption: also investigated. A Circos plot summarizing the recurrence of CNVs, identified by the saasCNV algorithm1**6**  Supplementary Data 6

Genes (186): AANAT ACOX1 ACTG1 AFMID ALYREF ANAPC11 ARHGDIA ARL16 ARMC7 ASPSCR1 ATP5PD BAHCC1 BAIAP2 BIRC5 BTBD17 C1QTNF1 CANT1 CARD14 CASKIN2 CBX2 CBX4 CBX8 CCDC137 CCDC40 CCDC57 CD300A CD300C CD300E CD300LB CD300LD CD300LF CD7 CDC42EP4 CDK3 CDR2L CHMP6 CPSF4L CSNK1D CYBC1 CYGB CYTH1 DCXR DNAH17 DNAI2 DUS1L EIF4A3 ENDOV ENGASE ENPP7 ERLN EVPL EXOC7 FAAP100 FADS6 FASN FBF1 FDXR FN3K FN3KRP FOXJ1 FOXK2 FSCN2 GAA GALK1 GALR2 GCGR GGA3 GPR142 GPRC5C GPS1 GRB2 GRIN2C H3-3B HEXD HGS HID1 IL40 ITGB4 JMJD6 JPT1 KCTD2 KIF19 LGALS3BP LLGL2 LMTK1 LRRC45 MAFG MCRIP1 METRNL METTL23 MFSD11 MGAT5B MIF4GD MRPL12 MRPL38 MRPL58 MRPS7 MXRA7 MYADML2 MYO15B NARF NAT9 NDUFAF8 NHERF1 NOTUM NPB NPLOC4 NPTX1 NT5C NUP85 OGFOD3 OTOP2 OTOP3 OXLD1 P4HB PCYT2 PDE6G PGS1 PPP1R27 PRCD PRPSAP1 PVALEF PYCR1 QRICH2 QTGAL RAB37 RAB40B RAC3 RBFOX3 RECQL5 RFNG RHBDF2 RNF157 RNF213 RPL38 RPTOR SAP30BP SDK2 SEC14L1 SECTM1 SGSH SIRT7 SLC16A3 SLC16A5 SLC25A10 SLC25A19 SLC26A11 SLC38A10 SLC38A12 SMIM5 SOCS3 SPHK1 SRP68 SRSF2 ST6GALNAC1 ST6GALNAC2 SUMO2 SYNGR2 TBC1D16 TBCD TEN1 TEPSIN TEX19 TIMP2 TK1 TMC6 TMC8 TMEM235 TMEM94 TNRC6C TRIM47 TRIM65 TSEN54 TSPAN10 TTYH2 UBALD2 UBE2O UNC13D UNK USH1G USP36 UTS2R WBP2 WDR45B ZACN ZNF750
Column: 41467_2017_992_MOESM9_ESM.xlsx-Supplementary_Data_8-Unnamed_27
Caption: also investigated. A Circos plot summarizing the recurrence of CNVs, identified by the saasCNV algorithm1**6**  Supplementary Data 6

Genes (437): ABAT ABCA3 ABCC1 ABCC11 ABCC12 ABCC6 ACSM1 ACSM2A ACSM2B ACSM3 ACSM5 ADCY9 AHSP ALDOA ALG1 AMDHD2 ANKS3 ANKS4B ANTKMT APOBR AQP8 ARHGAP17 ARHGDIG ARL6IP1 ARMC5 ASPHD1 ATF7IP2 ATP2A1 ATP6V0C ATXN2L AXIN1 BAIAP3 BCKDK BCL7C BFAR BICDL2 BMERB1 BOLA2 BOLA2B BRICD5 C16orf54 C16orf82 C16orf89 C16orf90 C16orf96 C1QTNF8 CACNA1H CACNG3 CAPN15 CARHSP1 CASKIN1 CCDC154 CCDC78 CCNF CCP110 CD19 CD2BP2 CDIP1 CDIPT CDR2 CEMP1 CEP20 CFAP119 CHP2 CHTF18 CIAO3 CIITA CLCN7 CLDN6 CLDN9 CLEC16A CLN3 COG7 COQ7 CORO1A CORO7 CORO7-PAM16 COX6A2 CPPED1 CRAMP1 CREBBP CRYM CTF1 DCTN5 DCTPP1 DCUN1D3 DECR2 DEXI DNAAF8 DNAH3 DNAJA2 DNAJA3 DNASE1 DNASE1L2 DOC2A E4F1 EARS2 ECI1 EEF2K EEF2KMT EIF3C EIF3CL ELOB EME2 EMP2 ERCC4 ERI2 ERN2 FAHD1 FAM234A FBRS FBXL16 FBXL19 FIMP1 FLYWCH1 FLYWCH2 FUS GDE1 GDPD3 GFER GGA2 GLIS2 GLYR1 GNG13 GNPTG GP2 GPR139 GPRC5B GPT2 GREP1 GRIN2A GSG1L GSPT1 GTF3C1 HAGH HAGHL HAPSTR1 HBA1 HBA2 HBM HBQ1 HBZ HCFC1R1 HDIP1 HIRIP3 HMOX2 HS3ST2 HS3ST4 HS3ST6 HSD3B7 IFT140 IFT38 IGFALS IGSF6 IL21R IL27 IL32 IL4R INO80E IQCK ITFG1 ITGAD ITGAL ITGAM ITGAX ITPRIPL2 JMJD8 KAT8 KATNIP KCTD13 KCTD5 KDM8 KIF22 KNOP1 KRABD5 KREMEN2 LAT LCMT1 LDAF1 LITAF LMF1 LONP2 LUC7L LYRM1 MAPK3 MAPK8IP3 MARF1 MAZ MCRIP2 MEFV MEIOB METRN METTL22 METTL26 METTL9 MGRN1 MLST8 MMP25 MOSMO MPG MPV17L MRPL28 MRPS34 MRTFB MSLN MSRB1 MVP MYH11 MYL11 MYLK3 N4BP1 NAA60 NAGPA NDE1 NDUFAB1 NDUFB10 NETO2 NFATC2IP NHERF2 NHLRC4 NLRC3 NME3 NME4 NMRAL1 NOMO1 NOMO2 NOMO3 NOXO1 NPIPB3 NPRL3 NPW NSMCE1 NTAN1 NTHL1 NTN3 NUBP1 NUBP2 NUDT16L1 NUPR1 OR1F1 OR2C1 ORAI3 ORC6 OTOA PAGR1 PALB2 PAM16 PAQR4 PARN PDIA2 PDILT PDPK1 PDXDC1 PDZD9 PGAP6 PGP PHKB PHKG2 PIGQ PKD1 PKMYT1 PLA2G10 PLK1 PMM2 POLR3E POLR3K PPL PPP4C PRKCB PRM1 PRM2 PRM3 PRR14 PRR35 PRRT2 PRSS21 PRSS22 PRSS27 PRSS33 PRSS36 PRSS41 PRSS53 PRSS8 PTX4 PYCARD PYDC1 QPRT RAB11FIP3 RAB26 RAB40C RABEP2 RBBP6 RBFOX1 RGS11 RHBDF1 RHBDL1 RHOT2 RMI2 RNF151 RNF40 RNPS1 ROGDI RPL3L RPS15A RPS2 RPUSD1 RRN3 RSL1D1 RUSF1 SBK1 SCNN1B SCNN1G SEC14L5 SEPHS2 SETD1A SEZ6L2 SGF29 SH2B1 SHCBP1 SHISA9 SIAH1 SLC5A11 SLC5A2 SLX1A SLX1B SLX4 SMG1 SNN SNRNP25 SNX29 SOCS1 SOX8 SPN SPNS1 SPSB3 SRCAP SRL SRRM2 SSTR5 STUB1 STX1B STX4 SULT1A1 SULT1A2 SULT1A3 SULT1A4 SYNGR3 SYT17 TAOK2 TBC1D10B TBC1D24 TBL3 TBX6 TEDC2 TEKT5 TELO2 TFAP4 TGFB1I1 THOC6 THUMPD1 TIGD7 TLCD3B TMC5 TMC7 TMEM114 TMEM186 TMEM204 TMEM219 TNFRSF12A TNFRSF17 TNP2 TNRC6A TP53TG3 TP53TG3B TP53TG3C TPSAB1 TPSB2 TPSD1 TPSG1 TRAF7 TRAP1 TRIM72 TSC2 TSR3 TUFM TVP23A TXNDC11 UBALD1 UBE2I UBFD1 UBN1 UMOD UNKL UQCC4 UQCRC2 USP31 USP7 VASN VKORC1 VPS35 VPS35L VWA3A WDR24 WDR90 WFIKKN1 XPO6 XYLT1 YPEL3 ZC3H7A ZG16 ZG16B ZKSCAN2 ZNF174 ZNF200 ZNF205 ZNF213 ZNF263 ZNF267 ZNF48 ZNF500 ZNF597 ZNF598 ZNF629 ZNF646 ZNF668 ZNF688 ZNF689 ZNF747 ZNF75A ZNF764 ZNF768 ZNF771 ZNF785 ZNF843 ZP2 ZSCAN10 ZSCAN32
Column: 41467_2017_992_MOESM9_ESM.xlsx-Supplementary_Data_8-Unnamed_28
Caption: also investigated. A Circos plot summarizing the recurrence of CNVs, identified by the saasCNV algorithm1**6**  Supplementary Data 6

Genes (213): AACS ABCB9 ACACB ACAD10 ACADS ADGRD1 ALDH2 ALKBH2 ANAPC5 ANAPC7 ANKLE2 ANKRD13A ARL6IP4 ARPC3 ATP2A2 ATP6V0A2 ATXN2 B3GNT4 BCL7A BICDL1 BRAP BRI3BP C12orf43 C12orf76 CABP1 CAMKK2 CCDC60 CCDC62 CCDC63 CCDC92 CDK2AP1 CFAP251 CFAP73 CHFR CIT CLIP1 COQ5 CORO1C COX6A1 CUX2 DAO DDX51 DDX54 DDX55 DENR DHX37 DIABLO DNAH10 DRC10 DTX1 DYNLL1 EIF2B1 EP400 ERP29 FAM216A FAM222A FBRSL1 FBXO21 FBXW8 FICD FOXN4 FZD10 GALNT9 GATC GCN1 GIT2 GLT1D1 GLTP GOLGA3 GPN3 GTF2H3 HCAR1 HCAR2 HCAR3 HECTD4 HIP1R HNF1A HPD HRK HSPB8 HVCN1 IFT81 IL31 ISCU KCTD10 KDM2B KMT5A KNTC1 KSR2 LHX5 LRRC43 MAP1LC3B2 MAPKAPK5 MED13L MLEC MLXIP MMAB MMP17 MORN3 MPHOSPH9 MSI1 MTRFR MVK MYL2 MYO1H NAA25 NCOR2 NOC4L NOS1 OAS1 OAS2 OAS3 OASL OGFOD2 ORAI1 P2RX2 P2RX4 P2RX7 PEBP1 PGAM5 PHETA1 PITPNM2 PIWIL1 PLA2G1B PLBD2 POLE POP5 PPP1CC PPTC7 PRKAB1 PSMD9 PTPN11 PUS1 PXMP2 PXN RAB35 RAD9B RAN RASAL1 RBM19 RFC5 RFLNA RHOF RILPL1 RILPL2 RIMBP2 RITA1 RNF10 RNF34 RNFT2 RPH3A RPL6 RPLP0 RSRC2 SART3 SBNO1 SCARB1 SDS SDSL SELPLG SETD1B SFSWAP SH2B3 SIRT4 SLC15A4 SLC8B1 SNRNP35 SPPL3 SPRING1 SRRM4 SRSF9 SSH1 STX2 SUDS3 SVOP TAOK3 TBX3 TBX5 TCHP TCTN1 TCTN2 TESC TMED2 TMEM116 TMEM119 TMEM120B TMEM132B TMEM132C TMEM132D TMEM233 TPCN1 TRAFD1 TRIAP1 TRPV4 UBC UBE3B ULK1 UNC119B UNG USP30 VPS29 VPS33A VPS37B VSIG10 WSB2 ZCCHC8 ZNF10 ZNF140 ZNF26 ZNF268 ZNF605 ZNF664 ZNF84
Column: 41467_2017_992_MOESM9_ESM.xlsx-Supplementary_Data_8-Unnamed_29
Caption: also investigated. A Circos plot summarizing the recurrence of CNVs, identified by the saasCNV algorithm1**6**  Supplementary Data 6

Paper: PMC5626682 (part 2 of 2)
